Paper: PMC4553005
Gene lists read by software from the paper's tables and supplementary files (Rummagene). Names were converted to human gene symbols, whatever the organism studied; row order is not kept.

Column: 13287_2015_149_MOESM9_ESM.xlsx-Additional_file_9A-Unnamed_1
Genes (101): AAMDC ACAT1 ACTN3 ALDH3A2 ARMC1 ATF4 ATG12 ATG13 BCL2L2 BNIP1 BSG CACNA1A CDC27 CDK7 CDT1 CENPF CHAC1 CLN8 COPG1 COQ3 CPT1A CROCC CTSC DKK1 DNAJB5 DNMT3A ELAVL1 ELOVL5 EMC1 ERC1 ETHE1 FKBP1A FOXA2 GAPVD1 GLRX GOSR1 GSTT1 HAS2 HLA-E HLA-F HLA-G HNRNPA0 HNRNPA1 HSBP1 IGFLR1 IPO7 IREB2 ITM2C KPNA3 LAPTM4B M6PR MARK3 MCAM MNAT1 MORC2 MRPL48 MTUS1 NDRG4 NFE2L1 NR4A1 OBSL1 PAAF1 PCMT1 PFDN2 PGAP2 PIGL PNN PPID PRKAR1A PRKD3 PSMD1 PTRH2 RAB38 RABGAP1 RASGRP2 RNF8 ROBO3 RPL14 RPL31 SFSWAP SIKE1 SLC25A36 SNRNP25 SOX17 SRSF11 STEAP1 STRAP STX16 SULT4A1 TAF12 THY1 TMED2 TMEM50A TRAPPC3 UBAP2L UBE4B WNT3 XPNPEP1 YWHAQ ZNF263 ZNF7

Column: 13287_2015_149_MOESM9_ESM.xlsx-Additional_file_9B-Unnamed_1
Genes (65): AAMDC ACAT1 ACTN3 ATF4 ATG12 BCL2L2 BNIP1 BSG CACNA1A CDK7 CDT1 CENPF CHAC1 COPG1 COQ3 CPT1A CROCC DNAJB5 ELAVL1 ELOVL5 ETHE1 FKBP1A GLRX GSTT1 HLA-E HLA-F HLA-G HNRNPA1 HSBP1 IPO7 ITM2C M6PR MARK3 MCAM MNAT1 MORC2 MRPL48 NDRG4 NFE2L1 OBSL1 PAAF1 PCMT1 PFDN2 PIGL PNN PTRH2 RAB38 RABGAP1 RASGRP2 RNF8 ROBO3 RPL14 RPL31 SFSWAP SLC25A36 SRSF11 STEAP1 STX16 SULT4A1 TAF12 THY1 TRAPPC3 XPNPEP1 ZNF263 ZNF7

Column: 13287_2015_149_MOESM9_ESM.xlsx-Additional_file_9C-Unnamed_1
Genes (5): DKK1 FOXA2 PRKAR1A SOX17 WNT3

Column: 13287_2015_149_MOESM8_ESM.xlsx-Additional_file_8A-Unnamed_3
Genes (115): AAMDC ACAT1 ACTN3 ADPRM ALDH3A2 ANGEL2 ANGPTL2 ARFRP1 ARMC1 ATF4 ATG12 ATG13 ATXN7L3B BCL2L2 BNIP1 BPGM BSG BTN2A2 CACNA1A CALML4 CDC27 CDK7 CDT1 CENPF CHAC1 CLN8 COPG1 COQ3 CPT1A CROCC CTSC DGCR2 DKK1 DNAJB5 DNMT3A ELAVL1 ELOVL5 EMC1 ERC1 ETHE1 FBXO42 FKBP1A FOXA2 GAPVD1 GLRX GOSR1 GSTT1 HAS2 HLA-E HLA-F HLA-G HNRNPA0 HNRNPA1 HSBP1 IGFLR1 IPO7 IREB2 ITM2C KPNA3 LAPTM4B M6PR MARK3 MCAM MNAT1 MORC2 MRPL48 MTUS1 NDRG4 NFE2L1 NR4A1 NUDT4 OBSL1 OSBPL2 PAAF1 PCMT1 PFDN2 PGAP2 PIGL PNN PPID PPP2R1B PRKAR1A PRKD3 PSMD1 PTRH2 RAB38 RABGAP1 RASGRP2 RNF8 ROBO3 RPL14 RPL31 RRP7A SFSWAP SIKE1 SLC25A36 SNRNP25 SOX17 SRSF11 STEAP1 STRAP STX16 SULT4A1 TAF12 THY1 TMED2 TMEM50A TRAPPC3 UBAP2L UBE4B WNT3 XPNPEP1 YWHAQ ZMYM4 ZNF7

Column: 13287_2015_149_MOESM8_ESM.xlsx-Additional_file_8B-Unnamed_3
Genes (13): ALDH3A2 CDC25C IGFLR1 ITM2C MAP4 MARK3 PDP1 PEA15 PEX1 SPTLC1 TNFSF9 TRIM2 ZMYM2
